Paper: PMC6775254
Source: Rummagene, which extracts columns of genes from supplementary tables. Genes are given as human symbols even where the study used another organism, and not in the table's order.

Column: 41598_2019_50561_MOESM2_ESM.xlsx-Table_S2-Unnamed_1
Caption: Supplementary File 2
Genes (47): GZMA, GZMK, ATP6V0D2, BCL2L14, SERPINB1, MOV10, C1S, ZP1, SIK1, B2M, MX1, PLA2R1, SYNE2, PROKR2, SLBP, EOMES, SRGN, PRF1, RNF213, IFI27L2, EPSTI1, PDK4, FN1, MPEG1, SERPING1, IFIH1, CTLA4, CX3CR1, AQP3, LIPA, HOPX, CTSD, CMPK2, SLC1A6, CETP, HEBP1, RSAD2, PARP9, RGS1, LY6E, PLCXD1, C1QTNF12, ZNFX1, STAT1, ATP8A1, PRDM1, SH2D1A

Column: 41598_2019_50561_MOESM2_ESM.xlsx-Table_S3-Unnamed_1
Caption: Supplementary File 2
Genes (62): FADS2, ONECUT3, HPX, TGM2, THEMIS, KCNK5, PLPP4, TIMD4, ZP1, ZNFX1, SLBP, HNMT, STAT1, ITIH2, CTLA4, SLC11A1, ARRDC2, ATP6V0D2, ETV7, RBP4, LGALS3, RORC, PSPH, CX3CR1, FABP3, CCL1, ASS1, MX1, TBXT, F13A1, CETP, CLDN1, MAT1A, SERPINC1, SCD, GNG4, FABP5, FADS1, CMPK2, EPSTI1, IFI27L2, HVCN1, MZB1, IL21R, IFIH1, SH3PXD2A, PROKR2, TF, LAG3, SERPINF2, JCHAIN, GZMK, HMOX1, GSTO1, HPGDS, SERPINH1, RASAL1, RSAD2, IL2RA, PROC, IL4I1, HSP90AB1

Column: 41598_2019_50561_MOESM2_ESM.xlsx-Table_S5-Unnamed_1
Caption: Supplementary File 2
Genes (42): MST1, TGM2, FABP3, LAG3, GZMK, F13A1, ASS1, LECT2, STAT1, GZMA, HVCN1, RSAD2, GSDMA, TAP1, HSPA1A, LRRC15, SERPINB10, SLBP, LIPI, WNT7A, IFIH1, CCL19, APOLD1, PROKR2, HPX, AMY2A, IL4I1, IL2RA, IRF1, MX1, PDE4D, CMPK2, STAR, GCH1, MMP13, GP9, ATP6V0D2, RIMS2, IFI27L2, BCL2L14, SERPING1, LGALS3

Column: 41598_2019_50561_MOESM2_ESM.xlsx-Table_S6-Unnamed_1
Caption: Supplementary File 2
Genes (54): MMP7, PROC, HMGCS1, COL14A1, GEM, RGS5, MAT1A, FSHR, F13A1, PROKR2, SLC1A6, HPGDS, SCD, POLG2, F5, AFDN, CADM3, PSPH, RBP4, S100A11, PTPRU, DDX4, MMP17, GGT5, HYOU1, COL4A5, CLDN1, NRN1, FZD6, ATP6V0D2, WFDC1, ITIH2, SERPINC1, ADAMTS1, SMOC2, HPX, ADAMTS2, LYVE1, FABP3, GPT2, CAPN2, GALNT17, SYCP1, SERPINF2, TF, LAMA1, HMGCL, ACSL1, CXCL12, LXN, COL4A6, DPP10, ELOVL6, PAMR1

Column: 41598_2019_50561_MOESM2_ESM.xlsx-Table_S7-Unnamed_1
Caption: Supplementary File 2
Genes (29): DPP10, LYVE1, F13A1, LXN, LAMA1, LYG2, FZD6, SOD3, NRN1, NR4A3, SLC16A9, ELN, CD36, PRF1, DDX4, S100A11, PAMR1, SRSF4, SYCP1, ADAMTS2, ACSS3, CHAC1, GZMM, NEFH, COL14A1, CNNM1, MMP7, RGS5, GALNT17

Column: 41598_2019_50561_MOESM2_ESM.xlsx-Table_S8-Unnamed_1
Caption: Supplementary File 2
Genes (30): SYCP1, ADAMTS1, LGALS1, HSP90B1, ANXA1, HSP90AB1, HSPA5, ATP6V0D2, GDPD2, LEPR, COL14A1, CDH13, CXCL12, GZMK, NEFH, APOLD1, GEM, LECT2, FZD6, LXN, COL8A1, RGS5, GNG4, OLFML2B, SNED1, NRN1, LAMA1, SERPINH1, CD180, S100A11

Column: 41598_2019_50561_MOESM2_ESM.xlsx-Table_S9-Unnamed_1
Caption: Supplementary File 2
Genes (68): PLIN3, IL12RB2, STAR, KCNJ8, IFNG, LECT2, GREB1L, GALNT17, S100A11, ADAMTS1, COL4A6, LAMA1, SCRN1, PDK4, RGS5, FLT3, HPGD, FZD6, HSPA1A, HSP90AA1, STK17A, RSAD2, LYG2, UGCG, CD38, SHTN1, MAOA, SCIN, GAS6, CD8B, P2RX5, PFKFB4, LPIN1, LXN, MGP, ARRDC3, F13A1, P2RX7, NEFH, COL4A5, MMP7, CLGN, MMP17, HVCN1, LOX, FST, HSPH1, COL14A1, DIO2, HSPA8, DNAJA4, LAMA3, DNAJA1, WNT7A, ADAMTS2, DDX4, SERPINB10, DCLK1, COL8A1, FN1, NRN1, CPE, VWA1, BFSP1, LCAT, MSC, FRMD4B, PPT1
